Source: Rummagene, which extracts columns of genes from supplementary tables. Genes are given as human symbols even where the study used another organism, and not in the table's order.

Genes (10): ANGPTL4, SERPINF1, IL15, VEGFA, CCL2, IL7, SERPINE1, FGF21, IL6, BDNF
Column: v1.xml-Table_1-Secreted_factors

Paper: PMC8074531
